Source: Rummagene, which extracts columns of genes from supplementary tables. Genes are given as human symbols even where the study used another organism, and not in the table's order.

Genes (1370): AARS1, AARSD1, ABCC1, ABCD3, ABCE1, ABCF1, ABCF2, ABHD10, ABHD14B, ACACA, ACACB, ACAD9, ACADM, ACADVL, ACLY, ACOT7, ACOT9, ACSF3, ACSL5, ACTB, ACTC1, ACTG1, ACTL6A, ACTN1, ACTN4, ADAM10, ADAR, ADRM1, AFG3L2, AGK, AHCTF1, AHCY, AHNAK, AHSA1, AIFM1, AKAP12, AKAP8L, ALB, ALDH18A1, ALDH1A3, ALDOA, ANLN, ANP32A, ANP32B, ANP32E, ANXA1, ANXA2, ANXA3, AP1M2, AP2B1, AP3B1, AP3D1, APEH, APIP, APLP2, APOBEC3B, APOBEC3C, ARCN1, ARF3, ARF4, ARG1, ARHGEF2, ARIH1, ARL1, ARL6IP4, ASB3, ASCC3, ASNS, ASPH, ATAD3A, ATAD3B, ATP1A1, ATP2A2, ATP5F1A, ATP5F1B, ATP5F1C, ATP5F1D, ATP5MF, ATP5MG, ATP5MK, ATP5PB, ATP5PF, ATP5PO, ATP6V1A, B3GAT3, BAG2, BAG6, BCCIP, BCKDHA, BDH1, BOLA2, BPTF, BRIX1, BSG, BUB3, BZW1, C1QBP, C2orf69, CACYBP, CAD, CALM1, CALR, CALU, CAND1, CANX, CAP1, CAPN1, CAPN2, CAPNS1, CAPRIN1, CAPZA1, CAPZB, CARHSP1, CASK, CASP14, CAST, CBX3, CCAR2, CCDC47, CCDC6, CCDC92, CCT2, CCT3, CCT4, CCT5, CCT6A, CCT7, CCT8, CD44, CDC16, CDC23, CDC37, CDCA7L, CDIPT, CDK1, CDK11B, CDK9, CEP55, CFL1, CHCHD3, CHD4, CHMP1A, CHMP4B, CHORDC1, CHP1, CHPF, CIAO1, CIAO2B, CIAPIN1, CISD1, CKAP4, CKAP5, CKB, CLIC1, CLINT1, CLTA, CLTB, CLTC, CLU, CNBP, CNN2, CNOT12, COPA, COPB1, COPB2, COPE, COPG1, COPG2, COPS2, COPS3, COPS4, COPS6, COPZ1, COQ8A, COQ8B, CORO1C, COX20, COX4I1, COX5B, COX6B1, COX6C, COXFA4, CPD, CPNE3, CPNE7, CPOX, CPS1, CPSF2, CPT1A, CREB1, CRELD2, CRIP1, CRIP2, CRTAP, CS, CSDE1, CSE1L, CSNK2A1, CSNK2A2, CSNK2B, CSTB, CTBP2, CTNNA1, CTNNB1, CTNND1, CTPS1, CTR9, CTSB, CTSD, CTTN, CTU1, CTU2, CUL1, CUL4B, CUTA, CWF19L2, CYB5R3, CYC1, DAP3, DARS1, DCAF1, DCAF11, DCAF7, DCAF8, DCD, DCK, DCP1A, DCTN1, DCTPP1, DCXR, DDB1, DDB2, DDOST, DDX17, DDX18, DDX21, DDX24, DDX31, DDX39B, DDX3X, DDX41, DDX42, DDX5, DHCR24, DHCR7, DHPS, DHRS4, DHX15, DHX30, DHX32, DHX9, DIAPH1, DIMT1, DIS3, DKC1, DLAT, DLST, DNAJA1, DNAJA2, DNAJA3, DNAJB11, DNAJB6, DNAJC10, DNAJC9, DNM2, DNMBP, DNMT1, DNPEP, DPM1, DPYSL2, DSC1, DSG1, DSG2, DSP, DSTN, DUS3L, DYNC1H1, DYNC1I2, DYNC1LI1, DYNLL1, DYNLRB1, EARS2, EBNA1BP2, ECH1, EDC4, EEF1A1, EEF1A2, EEF1B2, EEF1D, EEF1G, EEF2, EFTUD2, EGFL7, EIF1AX, EIF2B4, EIF2S1, EIF2S2, EIF2S3, EIF3A, EIF3B, EIF3CL, EIF3D, EIF3E, EIF3F, EIF3G, EIF3H, EIF3I, EIF3J, EIF3K, EIF3L, EIF3M, EIF4A1, EIF4A2, EIF4A3, EIF4E, EIF4G1, EIF4G2, EIF5A, EIF5B, EIF6, ELAVL1, ELOB, ELOC, ELP1, ELP3, EMD, ENO1, EPB41L2, EPCAM, EPRS1, ERBIN, ERCC2, ERGIC2, ERH, ERLIN1, ERO1A, ERP29, ERP44, ESRP1, ESYT2, ETF1, ETFA, ETFB, ETHE1, EXD2, EXOSC6, EZR, FABP5, FAF2, FAM120A, FAM133B, FAM20B, FANCI, FAR1, FASN, FASTKD4, FASTKD5, FAT1, FAU, FBL, FBXO2, FBXO22, FBXO7, FDXR, FGF19, FHL2, FHL3, FIP1L1, FKBP4, FKBP9, FLG2, FLII, FLNA, FLNB, FMR1, FN3K, FN3KRP, FRAS1, FSCN1, FTO, FTSJ3, FUBP1, FUS, FXR1, FXR2, G3BP1, G3BP2, GANAB, GAPDH, GAPVD1, GAR1, GARS1, GART, GCAT, GCDH, GCLM, GCN1, GEMIN4, GET3, GGCT, GLG1, GLOD4, GLRX, GLRX3, GLUD1, GMPS, GNB2, GNL1, GNL3, GNPTAB, GOLGA2, GOPC, GPC1, GPD2, GPHN, GPI, GPS1, GRB2, GRWD1, GSDMD, GSN, GSTO1, GSTP1, GTF3C1, GTF3C3, GTPBP4, GYS1, H1-0, H1-10, H1-2, H1-4, H2AC20, H2AX, H2AZ1, H2BC12, H2BC26, H3-3A, H4C1, HACD3, HADHA, HADHB, HARS1, HAT1, HDAC1, HDAC2, HDAC6, HDGFL2, HDHD5, HDLBP, HEATR1, HECTD1, HECW1, HERC2, HEXB, HEXIM1, HGH1, HIGD1A, HLA-A, HLA-C, HLCS, HM13, HMGA1, HMGB1, HMGB2, HMGCL, HNRNPA0, HNRNPA1, HNRNPA2B1, HNRNPA3, HNRNPAB, HNRNPC, HNRNPD, HNRNPDL, HNRNPF, HNRNPH1, HNRNPH2, HNRNPH3, HNRNPK, HNRNPL, HNRNPM, HNRNPR, HNRNPU, HNRNPUL1, HNRNPUL2, HP1BP3, HPRT1, HRNR, HSD17B10, HSD17B11, HSD17B12, HSP90AA1, HSP90AB1, HSP90B1, HSPA1A, HSPA4, HSPA5, HSPA8, HSPA9, HSPB1, HSPBP1, HSPD1, HSPE1, HSPH1, HUWE1, IARS1, IARS2, IDH3A, IDH3B, IDH3G, IFI30, IGF2BP2, IGF2BP3, ILF2, ILF3, IMMT, IMPDH2, INPP5F, INPP5K, INTS1, INTS11, INTS4, IPO4, IPO5, IPO7, IPO9, IQGAP1, IRF2BPL, ITCH, ITGA3, ITGB1, ITGB4, ITPRID2, JMJD6, JUP, KARS1, KCMF1, KEAP1, KHDRBS1, KHSRP, KIF5B, KLC1, KLHL27, KPNA1, KPNA2, KPNA3, KPNA6, KPNB1, KPRP, KRT1, KRT10, KRT14, KRT16, KRT17, KRT18, KRT19, KRT2, KRT5, KRT6A, KRT6B, KRT77, KRT78, KRT8, KRT80, KRT9, L2HGDH, LAMC1, LANCL1, LARS1, LARS2, LAS1L, LASP1, LDHA, LDHB, LGALS1, LGALS3BP, LIMA1, LIMK1, LIN7C, LMNA, LMNB1, LPCAT1, LRBA, LRPPRC, LRRC1, LRRC59, LRRFIP1, LSM4, LSM6, LSM8, LSR, LUC7L2, LYAR, LYPLA1, MACROH2A1, MAD2L1, MAGEB2, MAGED2, MAGT1, MAIP1, MALT1, MAP4, MAPK1, MAPK14, MAPK3, MAPRE1, MARS1, MAT2A, MATR3, MBNL1, MBOAT7, MCCC1, MCCC2, MCM2, MCM3, MCM4, MCM5, MCM6, MCM7, MCMBP, MDH2, MDN1, METAP1, METTL13, MICOS13, MID1IP1, MIEF1, MIF, MIS18A, MKI67, MKRN2, MMS19, MOV10, MRI1, MRPL1, MRPL10, MRPL11, MRPL12, MRPL13, MRPL15, MRPL17, MRPL18, MRPL19, MRPL2, MRPL21, MRPL22, MRPL23, MRPL24, MRPL37, MRPL38, MRPL41, MRPL43, MRPL44, MRPL45, MRPL46, MRPL47, MRPL50, MRPL58, MRPS15, MRPS16, MRPS18A, MRPS18B, MRPS2, MRPS22, MRPS23, MRPS25, MRPS26, MRPS27, MRPS28, MRPS30, MRPS5, MRPS7, MRPS9, MSRA, MSRB2, MSRB3, MT-CO2, MT1E, MT2A, MTA1, MTA2, MTA3, MTAP, MTHFD1, MTHFD1L, MTHFD2, MTO1, MTPN, MTREX, MVP, MYBBP1A, MYH9, MYL6, MYO1B, MYO1C, NACA, NAE1, NAMPT, NAP1L1, NAP1L4, NASP, NAT10, NCAPH, NCLN, NCOA5, NDUFA10, NDUFA11, NDUFA13, NDUFA5, NDUFA9, NDUFB9, NDUFS1, NDUFS2, NDUFS3, NDUFS7, NDUFV1, NDUFV2, NEDD4L, NFIC, NFKB2, NFU1, NFXL1, NIPSNAP1, NKAP, NKTR, NMD3, NME1, NME2, NOB1, NOC2L, NOL6, NOLC1, NOM1, NONO, NOP2, NOP56, NOP58, NOSIP, NPEPPS, NPLOC4, NPM1, NPM3, NQO1, NR2F2, NRDC, NT5DC2, NUBP2, NUCLEOLIN, NUDC, NUDCD1, NUMA1, NUP107, NUP133, NUP155, NUP160, NUP188, NUP205, NUP210, NUP37, NUP43, NUP85, NUP93, NUP98, NXN, OAT, OGA, OGDH, OGFR, OTUB1, OXA1L, P3H1, P4HA1, P4HB, PA2G4, PAAF1, PABPC1, PABPC4, PAF1, PAICS, PAIP1, PALLD, PARK7, PARP1, PARP4, PBK, PC, PCBP1, PCBP2, PCCA, PCCB, PCID2, PCMT1, PCNA, PDCD11, PDCD2L, PDCD4, PDCD6, PDCD6IP, PDE12, PDHA1, PDHB, PDIA3, PDIA4, PDIA5, PDIA6, PDLIM5, PDLIM7, PDP1, PDPR, PELO, PEPD, PES1, PFDN2, PFKP, PFN1, PFN2, PGAM5, PGK1, PGRMC1, PHB1, PHB2, PHF5A, PHGDH, PHLDA2, PITHD1, PKM, PKN1, PLEC, PLIN3, PLS3, PML, PNISR, PNN, PNPLA6, POLD1, POLR1B, POLR1C, POLR2A, POLR2B, POLR2C, POLR2E, POLR2H, POLR2L, POLRMT, POMP, POP1, PPAT, PPIA, PPIB, PPIG, PPIL4, PPM1G, PPP1CA, PPP1CB, PPP1CC, PPP1R9B, PPP2CA, PPP2R1A, PPP2R2A, PPP2R2D, PPP3CA, PPP3R1, PPP4C, PPP4R1, PPP6C, PPP6R1, PPP6R3, PRDX1, PRDX2, PRDX3, PRDX6, PRKCSH, PRKDC, PRMT1, PRMT5, PRP4K, PRPF19, PRPF40A, PRPF8, PRPS1, PSAP, PSMA1, PSMA2, PSMA3, PSMA4, PSMA5, PSMA6, PSMA7, PSMB1, PSMB2, PSMB3, PSMB4, PSMB5, PSMB6, PSMB7, PSMB9, PSMC1, PSMC2, PSMC3, PSMC4, PSMC5, PSMC6, PSMD1, PSMD10, PSMD11, PSMD12, PSMD13, PSMD14, PSMD2, PSMD3, PSMD4, PSMD5, PSMD6, PSMD7, PSMD8, PSME1, PSME2, PSME3, PSME4, PSMF1, PSMG1, PSMG2, PTAR1, PTBP1, PTCD2, PTCD3, PTGES2, PTGES3, PTMA, PTMS, PTPN1, PTRH1, PXN, PYCR1, PYCR2, PYCR3, PYGL, QARS1, RAB10, RAB11A, RAB14, RAB1A, RABGGTB, RACK1, RAD23B, RAE1, RALY, RAN, RANBP1, RANBP2, RANBP3, RANGAP1, RARS1, RARS2, RBBP4, RBBP6, RBBP7, RBM10, RBM22, RBM25, RBM39, RBM4, RBM5, RBMX, RBX1, RCC2, RCN1, RCN2, RFC3, RFC5, RIN1, RNF126, RNF14, RNH1, RNPS1, RO60, RP9, RPA1, RPA2, RPA3, RPL10, RPL10A, RPL11, RPL12, RPL13, RPL13A, RPL14, RPL15, RPL17, RPL18, RPL18A, RPL19, RPL21, RPL22, RPL22L1, RPL23, RPL23A, RPL24, RPL26, RPL27, RPL27A, RPL28, RPL29, RPL3, RPL30, RPL31, RPL32, RPL34, RPL35A, RPL36, RPL36A, RPL37, RPL37A, RPL38, RPL39, RPL4, RPL5, RPL6, RPL7, RPL7A, RPL8, RPL9, RPLP0, RPLP1, RPLP2, RPN1, RPN2, RPS10, RPS11, RPS12, RPS13, RPS14, RPS15, RPS15A, RPS16, RPS17, RPS18, RPS19, RPS2, RPS20, RPS21, RPS23, RPS24, RPS25, RPS26, RPS27, RPS27A, RPS28, RPS29, RPS3, RPS3A, RPS4X, RPS5, RPS6, RPS6KA3, RPS7, RPS8, RPS9, RPSA, RPTOR, RRBP1, RRM1, RRS1, RSL1D1, RTN4, RUVBL1, RUVBL2, S100A4, SAFB, SAMHD1, SAP18, SAP30BP, SART1, SART3, SAT1, SCD, SCD5, SCO2, SDCBP, SDF4, SDHA, SDHB, SEC13, SEC16A, SEC23A, SEC23B, SEC23IP, SEC24A, SEC24B, SEC24C, SEC61A1, SEL1L, SELENOF, SELENOH, SELENOM, SELENOO, SENP3, SEPTIN9, SERBP1, SERPINB12, SERPINB9, SERPINH1, SET, SF3A1, SF3A2, SF3A3, SF3B1, SF3B2, SF3B3, SF3B4, SFN, SFPQ, SFXN1, SFXN3, SGPL1, SHMT2, SKIC8, SKP1, SLC16A1, SLC16A3, SLC1A5, SLC25A1, SLC25A10, SLC25A11, SLC25A12, SLC25A13, SLC25A15, SLC25A22, SLC25A24, SLC25A29, SLC25A3, SLC25A4, SLC25A5, SLC25A6, SLC29A1, SLC3A2, SLC7A5, SLIRP, SMAD3, SMARCA5, SMURF2, SND1, SNRNP200, SNRNP70, SNRPA, SNRPA1, SNRPB, SNRPB2, SNRPC, SNRPD1, SNRPD2, SNRPD3, SNRPE, SNRPF, SNX3, SON, SP1, SPCS2, SPEN, SPINT1, SPOUT1, SPTAN1, SPTBN1, SPTLC1, SPTLC2, SQOR, SQSTM1, SREK1IP1, SRP14, SRP19, SRP54, SRP68, SRP72, SRP9, SRRM1, SRRM2, SRSF1, SRSF10, SRSF2, SRSF3, SRSF4, SRSF5, SRSF6, SRSF7, SSB, SSBP1, SSR1, SSR4, SSRP1, ST13, STAT1, STIP1, STK24, STMN1, STOML2, STRAP, STT3A, STT3B, SUCLA2, SUCLG1, SUCLG2, SUGT1, SULT1A1, SUPT16H, SURF6, SYNCRIP, TAF15, TAF2, TARDBP, TATDN1, TBC1D15, TBCD, TBL3, TCF25, TCP1, TECR, TELO2, TES, TFB2M, TFG, TFRC, THOC2, THOC3, THRAP3, THUMPD1, THUMPD3, THYN1, TIAL1, TIMM21, TIMM44, TIMM50, TIMP1, TIMP2, TJP1, TK1, TKT, TLN1, TMCO1, TMED10, TMED2, TMED4, TMED7, TMED9, TMEM33, TMOD3, TMPO, TMX1, TNPO1, TNPO3, TNRC6A, TOP1, TOR1AIP2, TPD52L2, TPM2, TPM3, TPM4, TPR, TRA2A, TRA2B, TRAF2, TRAP1, TRIM25, TRIM28, TRIM47, TRIM65, TRIM72, TRIOBP, TRIP13, TRIP6, TRIR, TRMT10C, TRMT1L, TSN, TTC27, TTLL12, TUBA1C, TUBA3C, TUBA4A, TUBB, TUBB2A, TUBB3, TUBB4A, TUBB6, TUFM, TXN, TXN2, TXNDC12, TXNDC17, TXNDC5, TXNL1, TXNRD1, U2AF1, U2AF2, U2SURP, UBA1, UBA3, UBA6, UBAP2L, UBE2H, UBE2O, UBE3A, UBQLN1, UBR4, UBTF, UCHL5, UFD1, UGGT1, UHRF1, UHRF2, UNC45A, UPF1, UQCR10, UQCRC1, UQCRC2, UQCRFS1, UQCRH, UQCRQ, USO1, USP10, USP11, USP14, USP15, USP5, UTP25, UXS1, VARS1, VBP1, VCL, VCP, VDAC1, VDAC2, VGF, VWA8, WAPL, WBP4, WDCP, WDHD1, WDR1, WDR18, WDR26, WDR6, WDR77, WDTC1, WRNIP1, XPO1, XPOT, XRCC5, XRCC6, XYLT2, YBX1, YME1L1, YTHDF2, YWHAB, YWHAE, YWHAG, YWHAH, YWHAQ, YWHAZ, ZC3H18, ZC3H7A, ZC3HAV1L, ZC3HC1, ZCCHC17, ZFR, ZMYM3, ZMYM4, ZNF512, ZNG1A, ZPR1, ZRANB2, ZYX
Column: NIHMS2194827-supplement-Data_S2.xlsx-1_RPN1_nonXL_vs_WT_nonXL-gene_names

Genes (1908): AAAS, AAMP, AARS1, ABCC1, ABCD3, ABCE1, ABCF1, ABCF2, ABHD10, ABHD14B, ABI1, ACACA, ACACB, ACAD9, ACADM, ACADVL, ACIN1, ACLY, ACOT7, ACOT9, ACSL3, ACSL4, ACTB, ACTC1, ACTG1, ACTL6A, ACTN1, ACTN4, ACTR2, ACTR3, ADAD2, ADAM9, ADAR, ADH5, ADISSP, ADRM1, AFG2A, AFG3L2, AGK, AGPAT5, AHCY, AHCYL1, AHNAK, AHR, AHSA1, AIFM1, AIFM2, AIMP2, AIP, AKAP12, AKAP8, AKAP8L, ALB, ALDH16A1, ALDH18A1, ALDH1A3, ALDH3A2, ALDOA, ALG1, ALYREF, AMFR, AMPD2, AMY2A, ANAPC5, ANAPC7, ANGEL1, ANKFY1, ANKHD1, ANLN, ANP32A, ANP32B, ANP32E, ANXA1, ANXA2, ANXA3, ANXA5, ANXA6, ANXA7, AP1G1, AP1M1, AP2B1, AP2M1, AP3B1, AP3D1, AP3M1, AP3S1, APEH, APIP, APLP2, APMAP, APOBEC3B, APOBEC3C, ARCN1, ARF3, ARF4, ARF5, ARFGAP1, ARG1, ARHGAP12, ARHGEF2, ARIH1, ARIH2, ARL1, ARL6IP4, ARPC1B, ARPC3, ARPC5, ASB3, ASCC3, ASMTL, ASPH, ASPM, ATAD1, ATAD3A, ATAD3B, ATG3, ATP1A1, ATP1B1, ATP2A2, ATP5F1A, ATP5F1B, ATP5F1C, ATP5F1D, ATP5ME, ATP5MF, ATP5MG, ATP5MK, ATP5PB, ATP5PD, ATP5PF, ATP5PO, ATP6V1A, ATP6V1B2, AURKAIP1, AURKB, AZGP1, B3GAT3, BAG2, BAG6, BCAP31, BCCIP, BCKDHA, BCS1L, BDH1, BLMH, BMS1, BOLA1, BOLA2, BOP1, BPTF, BRAF, BRAP, BRD2, BRIX1, BSG, BTF3, BUB1B, BUB3, BZW1, BZW2, C11orf98, C19orf33, C1QBP, C1orf35, CACYBP, CAD, CALCOCO2, CALM1, CALML5, CALR, CALU, CAND1, CANX, CAP1, CAPN1, CAPN2, CAPNS1, CAPRIN1, CAPZA1, CAPZB, CARHSP1, CASK, CASP14, CASP3, CAST, CAV1, CAVIN1, CBL, CBX1, CBX3, CCAR2, CCDC191, CCDC47, CCDC92, CCS, CCT2, CCT3, CCT4, CCT5, CCT6A, CCT7, CCT8, CD320, CD44, CD59, CD9, CDA, CDC123, CDC16, CDC23, CDC37, CDC37L1, CDC45, CDCA7L, CDCP1, CDIN1, CDIPT, CDK1, CDK4, CDK5RAP1, CDK5RAP3, CDK9, CDSN, CEBPZ, CEP170, CEP55, CEPT1, CFL1, CHAF1B, CHCHD3, CHMP1A, CHMP1B, CHMP2B, CHMP4A, CHMP4B, CHORDC1, CHP1, CHPF, CHUK, CIAO1, CIAO2B, CIAPIN1, CIP2A, CISD1, CKAP4, CKAP5, CKB, CLASRP, CLEC3B, CLIC1, CLIC4, CLINT1, CLPTM1, CLTA, CLTB, CLTC, CLU, CNBP, CNN2, CNOT12, CNP, COMMD4, COPA, COPB1, COPB2, COPE, COPG1, COPS2, COPS3, COPS4, COPS5, COPS8, COPZ1, COQ8B, CORO1B, CORO1C, COTL1, COX15, COX17, COX20, COX4I1, COX5A, COX5B, COX6B1, COX7A2, COX7C, COXFA4, CPNE3, CPNE7, CPOX, CPPED1, CPSF1, CPSF4, CPT1A, CREB1, CRELD2, CRIP1, CRIP2, CRKL, CRNN, CRTAP, CS, CSDE1, CSE1L, CSNK1D, CSNK2A1, CSNK2A2, CSNK2B, CSRP2, CSTA, CSTB, CSTF1, CTBP2, CTNNA1, CTNNB1, CTNNBL1, CTNND1, CTPS1, CTR9, CTSB, CTSC, CTSD, CTTN, CTU1, CTU2, CUL1, CUL4A, CUL4B, CUTA, CWF19L2, CYB5B, CYB5R3, CYC1, CYFIP1, DAP3, DARS1, DCAF1, DCAF11, DCAF7, DCAF8, DCD, DCK, DCP1A, DCTN1, DCTPP1, DCXR, DDB1, DDB2, DDOST, DDX17, DDX18, DDX19A, DDX20, DDX21, DDX24, DDX31, DDX39A, DDX39B, DDX3X, DDX41, DDX47, DDX5, DECR1, DEFA1, DHCR24, DHCR7, DHPS, DHRS4, DHX15, DHX29, DHX30, DHX32, DHX9, DIAPH1, DIMT1, DIS3, DKC1, DKK1, DLAT, DLST, DMAC2, DNAAF5, DNAJA1, DNAJA2, DNAJA3, DNAJB11, DNAJB6, DNAJC10, DNAJC13, DNAJC7, DNMBP, DNMT1, DNPEP, DPH6, DPM1, DPY19L1, DPYSL2, DRG1, DSC1, DSG1, DSG2, DSP, DSTN, DTL, DUS3L, DUT, DYNC1H1, DYNC1I2, DYNC1LI1, DYNLL1, DYNLRB1, DYNLT1, EARS2, EBNA1BP2, ECH1, ECPAS, EDC4, EEF1A1, EEF1A2, EEF1B2, EEF1D, EEF1E1, EEF1G, EEF2, EFTUD2, EGFL7, EHMT2, EIF1AX, EIF2A, EIF2AK2, EIF2B3, EIF2B4, EIF2S1, EIF2S2, EIF2S3, EIF3A, EIF3B, EIF3CL, EIF3D, EIF3E, EIF3F, EIF3G, EIF3H, EIF3I, EIF3J, EIF3K, EIF3L, EIF3M, EIF4A1, EIF4A2, EIF4A3, EIF4B, EIF4E, EIF4G1, EIF4H, EIF5, EIF5A, EIF5B, EIF6, EIPR1, ELAC2, ELAVL1, ELOA, ELOB, ELOC, ELOVL1, ELP1, ELP2, ELP3, EMC2, EMD, ENO1, EPB41L2, EPCAM, EPRS1, ERAL1, ERBIN, ERCC2, EREG, ERGIC1, ERGIC2, ERH, ERI1, ERLIN1, ERLIN2, ERO1A, ERP29, ERP44, ERVW-1, ESF1, ESRRA, ESYT1, ESYT2, ETF1, ETFB, ETHE1, EXD2, EXOSC2, EXOSC6, EXOSC9, EZR, FABP5, FAF2, FAM120A, FAM133B, FAM3C, FANCI, FAR1, FARSA, FASN, FASTKD4, FASTKD5, FAT1, FAU, FBL, FBXO2, FBXO22, FBXO3, FBXO6, FBXO7, FDXR, FECH, FGF19, FHL2, FHL3, FIP1L1, FKBP1A, FKBP4, FKBP8, FKBP9, FLG, FLG2, FLII, FLNA, FLNB, FMR1, FN3K, FN3KRP, FNBP1, FRAS1, FSCN1, FTO, FTSJ1, FUBP1, FUBP3, FUS, FXR1, FXR2, G3BP1, G3BP2, GABPB1, GAK, GALNT5, GANAB, GAPDH, GAPVD1, GAR1, GARS1, GART, GBF1, GCDH, GCLM, GCN1, GDI2, GEMIN4, GEMIN5, GET3, GET4, GFPT1, GGA2, GGCT, GLG1, GLOD4, GLRX, GLRX3, GLUD1, GMPS, GNA14, GNAI2, GNB2, GNG12, GNG5B, GNL3, GNL3L, GNPTAB, GOLGA2, GOLM1, GOPC, GPAT3, GPATCH1, GPC1, GPHN, GPI, GPN1, GPN3, GPS1, GPX4, GRB2, GRSF1, GRWD1, GSDMA, GSDMD, GSPT1, GSR, GSTO1, GSTP1, GTF2A2, GTF3C3, GTPBP4, GTSF1, GYS1, H1-0, H1-10, H1-2, H1-4, H1-5, H2AC20, H2AC21, H2AX, H2AZ1, H2BC12, H2BC26, H3-3A, H3-7, H4C1, HACD2, HACD3, HACL2, HADHA, HADHB, HARS1, HARS2, HAT1, HDAC1, HDAC2, HDGF, HDGFL2, HDHD5, HDLBP, HEATR1, HECTD1, HECW1, HELLS, HERC2, HEXB, HEXIM1, HGH1, HIGD1A, HLA-A, HLA-C, HLCS, HLTF, HM13, HMGA1, HMGB1, HMGB2, HMGCL, HMGN2, HNRNPA0, HNRNPA1, HNRNPA2B1, HNRNPA3, HNRNPAB, HNRNPC, HNRNPD, HNRNPDL, HNRNPF, HNRNPH1, HNRNPH2, HNRNPH3, HNRNPK, HNRNPL, HNRNPM, HNRNPR, HNRNPU, HNRNPUL1, HNRNPUL2, HP1BP3, HPRT1, HRNR, HS1BP3, HSD17B10, HSD17B11, HSD17B12, HSD17B4, HSDL2, HSP90AA1, HSP90AB1, HSP90B1, HSPA12A, HSPA14, HSPA1A, HSPA4, HSPA5, HSPA8, HSPA9, HSPB1, HSPBP1, HSPD1, HSPE1, HSPH1, HTATSF1, HUWE1, HYOU1, IARS1, IARS2, IDH1, IDH3A, IDH3B, IDH3G, IFI30, IGF2BP2, IGF2BP3, IL18, ILF2, ILF3, IMMT, IMPDH2, INHBC, INPP5F, INPP5K, INTS1, INTS11, INTS3, INTS4, IPO4, IPO5, IPO7, IPO9, IQGAP1, ISCA2, ITCH, ITGB1, ITGB4, ITPRID2, IVNS1ABP, JMJD6, JPT1, JUP, KARS1, KCMF1, KCTD14, KCTD5, KDELR2, KEAP1, KHDRBS1, KHSRP, KIF11, KIF5B, KIFBP, KLC2, KLHDC4, KLHL21, KLHL23, KLHL27, KPLCE, KPNA1, KPNA2, KPNA3, KPNA4, KPNA6, KPNB1, KPRP, KRT1, KRT10, KRT13, KRT14, KRT16, KRT17, KRT18, KRT19, KRT2, KRT33B, KRT35, KRT36, KRT39, KRT4, KRT5, KRT6A, KRT6B, KRT7, KRT73, KRT75, KRT77, KRT78, KRT8, KRT80, KRT85, KRT86, KRT9, KRTAP11-1, KRTAP13-2, KRTAP6-1, L2HGDH, LAMC1, LANCL1, LANCL2, LARS1, LAS1L, LASP1, LDHA, LDHB, LDLR, LETM1, LGALS1, LGALS3BP, LIMA1, LIMK1, LIMK2, LIMS1, LLPH, LMAN1, LMAN2, LMF2, LMNA, LMNB1, LORICRIN, LPCAT1, LPCAT3, LPP, LRBA, LRPPRC, LRRC1, LRRC15, LRRC59, LRRFIP1, LSG1, LSM3, LSM4, LSM6, LSM7, LSM8, LSR, LTBP3, LUC7L2, LYAR, LYPLA1, LYPLA2, LYZ, MACROH2A1, MAD2L1, MAEA, MAGEB2, MAGED1, MAGED2, MAGT1, MAIP1, MALT1, MAP2K3, MAP4, MAPK1, MAPK14, MAPK3, MAPRE1, MAPT, MARK1, MARK2, MARS1, MAT2A, MATR3, MBNL1, MBOAT7, MCCC1, MCCC2, MCM2, MCM3, MCM4, MCM5, MCM6, MCM7, MCMBP, MDC1, MDH1, MDH2, MDN1, MED16, METAP1, METTL13, MFN2, MGST1, MGST3, MIB1, MICOS13, MICU3, MID1IP1, MIEF1, MIF, MINDY3, MINDY4, MIPEP, MIS18A, MKI67, MKRN1, MKRN2, MLF1, MLF2, MMS19, MOB1B, MOV10, MRI1, MRPL10, MRPL12, MRPL13, MRPL15, MRPL17, MRPL18, MRPL19, MRPL2, MRPL20, MRPL21, MRPL23, MRPL24, MRPL27, MRPL3, MRPL37, MRPL38, MRPL39, MRPL4, MRPL41, MRPL43, MRPL44, MRPL45, MRPL47, MRPL49, MRPL50, MRPL53, MRPL54, MRPL58, MRPS11, MRPS15, MRPS16, MRPS18A, MRPS18B, MRPS18C, MRPS2, MRPS22, MRPS23, MRPS25, MRPS26, MRPS27, MRPS28, MRPS34, MRPS35, MRPS5, MRPS6, MRPS7, MRPS9, MRTO4, MSH6, MSN, MSRA, MSRB2, MSRB3, MT-ATP6, MT-CO2, MT2A, MTA2, MTA3, MTAP, MTCH2, MTHFD1, MTHFD1L, MTHFD2, MTMR3, MTO1, MTPN, MTUS1, MVP, MYH14, MYH9, MYL12B, MYL6, MYO19, MYO1B, MYO1C, MYOF, MYOZ3, NAA10, NAA40, NACA, NAE1, NAMPT, NAP1L1, NAP1L4, NASP, NAT10, NCAPG2, NCAPH, NCLN, NCOA5, NDUFA10, NDUFA11, NDUFA12, NDUFA13, NDUFA5, NDUFA6, NDUFA7, NDUFA8, NDUFA9, NDUFAB1, NDUFB4, NDUFB9, NDUFS1, NDUFS2, NDUFS3, NDUFS6, NDUFS7, NDUFS8, NDUFV2, NEDD4, NEDD4L, NEDD8, NELFB, NFIC, NFIX, NFKB2, NFS1, NFU1, NFX1, NFXL1, NHP2, NIPSNAP2, NKAP, NKRF, NKTR, NLRP2, NMD3, NME1, NME2, NME3, NMT1, NMU, NOB1, NOL6, NOLC1, NOM1, NONO, NOP10, NOP2, NOP56, NOP58, NOSIP, NOTCH1, NPEPPS, NPLOC4, NPM1, NPM3, NPW, NQO1, NRBP1, NRDC, NSF, NSUN2, NT5DC2, NTMT1, NUBP2, NUBPL, NUCLEOLIN, NUDC, NUDCD1, NUMA1, NUP107, NUP133, NUP153, NUP155, NUP160, NUP188, NUP205, NUP210, NUP35, NUP37, NUP43, NUP85, NUP93, NUP98, NXN, OAT, OCIAD2, OGA, OGFR, OLA1, OPA1, OSTC, OTUB1, OXA1L, P3H1, P4HB, PA2G4, PAAF1, PABPC1, PABPC4, PAF1, PAFAH1B1, PAICS, PAIP1, PALLD, PARK7, PARN, PARP1, PARP12, PARP4, PAXX, PBK, PC, PCBP1, PCBP2, PCBP3, PCCA, PCCB, PCID2, PCMT1, PCNA, PCNX1, PCYT2, PDCD11, PDCD2L, PDCD6, PDCD6IP, PDE12, PDHB, PDIA3, PDIA4, PDIA5, PDIA6, PDLIM1, PDLIM5, PDP1, PDPR, PEF1, PELO, PEPD, PES1, PEX3, PFDN2, PFKM, PFKP, PFN1, PFN2, PGAM1, PGAM5, PGD, PGK1, PHB1, PHB2, PHF5A, PHF6, PHGDH, PHLDA2, PIN1, PIP, PITHD1, PKM, PKMYT1, PKN2, PKP1, PKP3, PLA2G4A, PLAA, PLCB3, PLEC, PLIN3, PLS3, PML, PMPCA, PNISR, PNN, PNPLA6, POLD1, POLD2, POLR1B, POLR1C, POLR1D, POLR2A, POLR2B, POLR2C, POLR2E, POLR2H, POLR2I, POLR2L, POLR3B, POLRMT, POMP, POP1, POR, PPA1, PPAT, PPFIBP1, PPIA, PPIB, PPIG, PPIL4, PPM1G, PPME1, PPOX, PPP1CA, PPP1CB, PPP1CC, PPP1R13L, PPP1R9B, PPP2CA, PPP2CB, PPP2R1A, PPP2R2A, PPP2R2D, PPP3CA, PPP3R1, PPP4C, PPP4R1, PPP4R3A, PPP6C, PPP6R1, PPP6R3, PRDX1, PRDX2, PRDX3, PRDX4, PRDX6, PREP, PRH1, PRKCSH, PRKD2, PRKDC, PRMT1, PRMT5, PRP4K, PRPF19, PRPF40A, PRPF8, PRPS2, PRSS3, PSAP, PSMA1, PSMA2, PSMA3, PSMA4, PSMA5, PSMA6, PSMA7, PSMB1, PSMB10, PSMB2, PSMB3, PSMB4, PSMB5, PSMB6, PSMB7, PSMB9, PSMC1, PSMC2, PSMC3, PSMC4, PSMC5, PSMC6, PSMD1, PSMD10, PSMD11, PSMD12, PSMD13, PSMD14, PSMD2, PSMD3, PSMD4, PSMD5, PSMD6, PSMD7, PSMD8, PSME1, PSME2, PSME3, PSME4, PSMF1, PSMG1, PSMG2, PSMG3, PTBP1, PTBP3, PTCD2, PTCD3, PTGES3, PTMA, PTMS, PTPMT1, PTPN1, PTPN23, PTRH1, PTRHD1, PUF60, PURB, PXN, PYCR1, PYCR2, PYCR3, PYGB, QARS1, QTRT2, RAB10, RAB11A, RAB13, RAB1A, RAB5A, RAB6A, RAB7A, RAB8A, RABGGTB, RAC1, RACK1, RAD23A, RAD23B, RAE1, RALY, RAN, RANBP1, RANBP2, RANBP3, RANBP9, RANGAP1, RARS1, RBBP4, RBBP6, RBBP7, RBCK1, RBM10, RBM15, RBM22, RBM25, RBM39, RBM4, RBM5, RBM8A, RBMX, RBX1, RCC2, RCL1, RCN1, RCN2, RDH11, REEP5, REPIN1, RER1, RFC2, RFC3, RFC4, RFC5, RFWD3, RGPD1, RGPD5, RHBDD2, RIN1, RIOK1, RIPK1, RNASEH2C, RNF114, RNF126, RNF14, RNF214, RNF31, RNF41, RNH1, RNPEP, RNPS1, RO60, ROCK1, RP9, RPA1, RPA2, RPA3, RPL10, RPL10A, RPL11, RPL12, RPL13, RPL13A, RPL14, RPL15, RPL17, RPL18, RPL18A, RPL19, RPL21, RPL22, RPL22L1, RPL23, RPL23A, RPL24, RPL26, RPL27, RPL27A, RPL28, RPL29, RPL3, RPL30, RPL31, RPL32, RPL34, RPL35, RPL35A, RPL36, RPL36A, RPL36AL, RPL37, RPL37A, RPL38, RPL39, RPL4, RPL5, RPL6, RPL7, RPL7A, RPL8, RPL9, RPLP0, RPLP1, RPLP2, RPN1, RPN2, RPP30, RPS10, RPS11, RPS12, RPS13, RPS14, RPS15, RPS15A, RPS16, RPS17, RPS18, RPS19, RPS2, RPS20, RPS21, RPS23, RPS24, RPS25, RPS26, RPS27, RPS27A, RPS27L, RPS28, RPS29, RPS3, RPS3A, RPS4X, RPS5, RPS6, RPS6KA3, RPS7, RPS8, RPS9, RPSA, RPTOR, RRAS, RRBP1, RRM1, RRM2, RRM2B, RRP1B, RRP8, RRS1, RSL1D1, RSRC1, RTCB, RTN4, RTRAF, RUFY1, RUVBL1, RUVBL2, S100A11, S100A16, S100A4, S100A6, S100A8, S100A9, SAAL1, SAE1, SAFB, SAMHD1, SAP18, SAP30BP, SARS2, SART1, SART3, SBSN, SCAMP3, SCD, SCD5, SCO1, SCO2, SCRN1, SDC4, SDCBP, SDCBP2, SDF2, SDF2L1, SDF4, SDHA, SDHB, SDSL, SEC11A, SEC13, SEC16A, SEC22B, SEC23A, SEC23B, SEC23IP, SEC24A, SEC24B, SEC24C, SEC24D, SEC61A1, SEC61B, SEL1L, SELENOF, SELENOH, SELENOM, SELENOO, SELENOW, SEPTIN7, SEPTIN9, SERAC1, SERBP1, SERPINB12, SERPINH1, SET, SF1, SF3A1, SF3A2, SF3A3, SF3B1, SF3B2, SF3B3, SF3B4, SF3B6, SFN, SFPQ, SFXN1, SFXN3, SFXN4, SGPL1, SGTA, SH3BGRL3, SH3BP4, SH3PXD2B, SHMT2, SHTN1, SKIC8, SKP1, SLAIN2, SLC16A1, SLC16A3, SLC1A5, SLC25A1, SLC25A10, SLC25A11, SLC25A13, SLC25A22, SLC25A29, SLC25A3, SLC25A4, SLC25A5, SLC25A6, SLC29A1, SLC2A1, SLC35B2, SLC35E1, SLC39A14, SLC39A7, SLC3A2, SLC7A5, SLIRP, SMAD2, SMAD3, SMARCA2, SMARCA5, SMARCC1, SMN1, SMPD4, SMS, SMURF1, SMURF2, SND1, SNRNP200, SNRNP40, SNRNP70, SNRPA, SNRPA1, SNRPB, SNRPB2, SNRPC, SNRPD1, SNRPD2, SNRPD3, SNRPE, SNRPF, SNX2, SNX3, SOD1, SON, SORD, SP1, SPAG9, SPATS2, SPEN, SPINT1, SPINT2, SPOUT1, SPRR2E, SPRR3, SPRYD7, SPTAN1, SPTBN1, SPTLC1, SPTLC2, SQOR, SQSTM1, SREK1IP1, SRI, SRP14, SRP19, SRP54, SRP68, SRP72, SRP9, SRPRB, SRRM1, SRRM2, SRSF1, SRSF10, SRSF2, SRSF3, SRSF4, SRSF5, SRSF6, SRSF7, SSB, SSBP1, SSR1, SSR3, SSR4, SSRP1, SSU72, ST13, STAT1, STAT3, STIP1, STK24, STMN1, STOML2, STRAP, STT3A, STT3B, SUB1, SUCLA2, SUCLG1, SUCLG2, SUGT1, SULT1A1, SUMO3, SUPT16H, SUPT5H, SUPT6H, SURF4, SURF6, SYNCRIP, TAF15, TAF2, TALDO1, TAP2, TARDBP, TARS1, TATDN1, TAX1BP1, TBC1D15, TBCA, TBCD, TBL3, TBP, TCF25, TCP1, TDRD3, TECR, TELO2, TES, TFB2M, TFG, TFRC, TGM1, TGM3, THEM6, THNSL1, THOC3, THRAP3, THUMPD1, THUMPD3, TIAL1, TIMM21, TIMM23, TIMM44, TIMM50, TIMMDC1, TIMP1, TIMP2, TIPRL, TJP1, TK1, TKT, TLN1, TM9SF3, TMCO1, TMED10, TMED2, TMED7, TMED9, TMEM126A, TMEM165, TMEM33, TMEM70, TMOD3, TMPO, TMSB10, TMT1B, TMX1, TMX2, TNFRSF6B, TNPO1, TNPO3, TNRC6A, TOMM22, TOMM40, TOP1, TOP2A, TOR1AIP2, TP53BP1, TPD52, TPD52L2, TPI1, TPM2, TPM3, TPM4, TPR, TPT1, TPX2, TRA2A, TRA2B, TRABD, TRAF2, TRAFD1, TRAP1, TRAPPC2L, TRIM25, TRIM26, TRIM28, TRIM47, TRIM72, TRIP10, TRIP12, TRIP13, TRIP6, TRMT10C, TRMT112, TRMT1L, TSC2, TSN, TSR1, TTC1, TTC27, TTLL12, TUBA1A, TUBA1C, TUBA4A, TUBA8, TUBAL3, TUBB, TUBB1, TUBB2A, TUBB3, TUBB4A, TUBB4B, TUBB6, TUFM, TVP23C, TWF2, TXLNG, TXN, TXN2, TXNDC12, TXNDC17, TXNDC5, TXNL1, TXNRD1, U2AF1, U2AF2, UBA1, UBA3, UBA6, UBAP2L, UBE2D2, UBE2H, UBE2L3, UBE2N, UBE2O, UBE2S, UBE3A, UBL4A, UBL5, UBLCP1, UBQLN1, UBQLN2, UBR4, UBTF, UCHL5, UFD1, UFL1, UGGT1, UHRF1, UMPS, UNC45A, UPF1, UQCR10, UQCRC1, UQCRC2, UQCRH, UQCRQ, URM1, USO1, USP10, USP11, USP14, USP15, USP5, USP7, UTP15, UTP25, UXS1, VAPA, VARS1, VBP1, VCL, VCP, VDAC1, VDAC2, VDAC3, VGF, VPS18, VPS4B, VWA8, WAC, WAPL, WBP2, WBP4, WDCP, WDR1, WDR12, WDR18, WDR36, WDR41, WDR6, WDR77, WRNIP1, WWP2, XPO1, XPOT, XRCC4, XRCC5, XRCC6, XRN1, XYLT2, YAP1, YARS1, YBX1, YBX3, YME1L1, YTHDF2, YWHAB, YWHAE, YWHAG, YWHAH, YWHAQ, YWHAZ, ZC3H15, ZC3H18, ZC3H7A, ZC3H7B, ZC3HAV1, ZC3HAV1L, ZC3HC1, ZCCHC10, ZCCHC17, ZCCHC3, ZFAND1, ZFAND5, ZFAND6, ZFP91, ZFR, ZFY, ZG16B, ZMYM1, ZMYM3, ZMYM4, ZNF185, ZNF207, ZNF326, ZNF512, ZNF598, ZNFX1, ZNG1B, ZPR1, ZRANB2, ZYX
Column: NIHMS2194827-supplement-Data_S2.xlsx-2_RPN1_nonXL_protein_ID-Gene

Paper: PMC13580404 (part 1 of 5)
